Paper: PMC6447678
Source: Rummagene, which extracts columns of genes from supplementary tables. Genes are given as human symbols even where the study used another organism, and not in the table's order.

Column: fneur-10-00297.nxml--Unnamed_1; fneur-10-00297.nxml--Unnamed_0
Caption: 7.05E-03; ZCCHC10 (p = 7.01E-03); and DENND2A (p = 9.77E-03) in GEO dataset GSE20295 (**Table 4**)  Shared genes in patients with ischemic stroke or Parkinson's disease vs. their corresponding healthy controlsGeneGPX7NUDT14LBHZCCHC10DENND2A
Genes (5): DENND2A GPX7 LBH NUDT14 ZCCHC10
